Gene lists read by software from the paper's tables and supplementary files (Rummagene). Names were converted to human gene symbols, whatever the organism studied; row order is not kept.

Genes (16): AMPH, CAV1, CAV2, CAV3, CLTC, FLOT1, FLOT2, PSMD1, PSME1, PSMF1, RPS6KA3, RPS6KA5, RPS6KA6, RPS6KB2, RPS6KC1, SH3GL2
Column: v1.xml-Table_6-Environment_E

Paper: PMC13597348
